Gene lists read by software from the paper's tables and supplementary files (Rummagene). Names were converted to human gene symbols, whatever the organism studied; row order is not kept.

Genes (17): DUSP4 CCND2 NPTX1 CCNE1 SFRP1 VGF CRH ZIC1 HOXC6 NPTX2 WT1 CDH4 HEY1 HMGA2 HOXA5 DLK1 TIE1
Column: v1.xml-Table_2-Gene_Symbol

Paper: PMC4108073
